Paper: PMC12818211
Gene lists read by software from the paper's tables and supplementary files (Rummagene). Names were converted to human gene symbols, whatever the organism studied; row order is not kept.

Column: mmc4.xlsx-Sheet1-Supplementary_Table_4_The_module_class_generated_from_WGCNA_analysis
Genes (1405): A1BG A2M ABAT ABCB9 ABHD14B ABI3BP ACAN ACAT2 ACE ACLY ACO1 ACO2 ACP1 ACSL1 ACSS2 ACTB ACTC1 ACTN1 ACTN4 ACTR1A ACTR3 ACY1 ADA ADA2 ADAM9 ADAMDEC1 ADAMTS13 ADAMTSL2 ADAMTSL4 ADGRD1 ADGRE5 ADGRF5 ADGRG6 ADGRL4 ADH1C ADH5 ADIPOQ ADM AFM AGA AGR3 AGRN AGT AHCY AHNAK AHSG AHSP AK1 AK2 AKR1A1 AKR1B1 AKR1B15 AKR1C2 AKR7A2 ALAD ALB ALCAM ALDH16A1 ALDH1A1 ALDH2 ALDOA ALDOB ALDOC ALOX12 ALPL AMBP AMBRA1 AMPD2 AMY2A ANG ANGPTL3 ANK1 ANPEP ANTXR1 ANTXR2 ANXA1 ANXA2 ANXA3 ANXA5 ANXA6 ANXA7 AOC3 APCS APEH APLP1 APMAP APOA1 APOA2 APOA4 APOB APOC1 APOC2 APOC3 APOC4 APOD APOE APOF APOH APOL1 APOM APP APRT ARF3 ARF4 ARG1 ARHGAP18 ARHGDIA ARHGDIB ARPC1B ARPC2 ARPC3 ARPC4 ARPC5 ART3 ART4 ASGR2 ASL ASS1 ATF6 ATF6B ATG3 ATIC ATP5F1A ATP5F1B ATP6AP1 ATP6V1A ATP6V1B2 ATRN AXDND1 AXL AZGP1 B2M B3GNT2 B3GNT7 B3GNT8 B4GALT1 B4GAT1 BASP1 BCAM BCHE BHMT2 BIN2 BLMH BLVRA BLVRB BMP1 BNC2 BOC BPGM BPIFB1 BPNT2 BRIP1 BSG BST1 BTBD8 BTD C11orf68 C1QA C1QB C1QC C1QTNF5 C1QTNF9B C1R C1RL C1S C1orf56 C2 C3 C4A C4BPA C4BPB C4B_2 C5 C6 C7 C8A C8B C8G C9 CA1 CA11 CA2 CA3 CA4 CA6 CAB39 CABIN1 CACHD1 CACNA2D1 CADM1 CALD1 CALM1 CALML3 CALML5 CALR CAMP CAND1 CANT1 CANX CAP1 CAPG CAPN1 CAPNS1 CAPZA1 CAPZA2 CAPZB CARS1 CASP14 CAST CAT CATSPERD CAVIN2 CBLN4 CBR1 CCL14 CCL15 CCL16 CCL18 CCL23 CCL5 CCN2 CCN3 CCS CCT3 CCT4 CCT5 CCT6A CCT7 CCT8 CD109 CD14 CD163 CD177 CD248 CD27 CD276 CD33 CD34 CD36 CD40 CD44 CD46 CD47 CD55 CD59 CD5L CD74 CD84 CD93 CD99 CDH1 CDH11 CDH13 CDH17 CDH2 CDH5 CDH6 CDHR2 CDHR5 CDKL3 CDON CDSN CEACAM5 CELA3A CES1 CETP CFAP65 CFB CFD CFH CFHR1 CFHR2 CFHR3 CFHR4 CFHR5 CFI CFL1 CFL2 CFP CHGA CHI3L1 CHIT1 CHL1 CHPF CHRDL2 CHST10 CILP CILP2 CKB CKM CKMT1B CLEC11A CLEC14A CLEC3B CLIC1 CLIC4 CLN5 CLPX CLSTN1 CLTA CLTC CLU CMPK1 CNDP1 CNN2 CNTN1 CNTN2 CNTN3 CNTN4 COCH COG4 COL12A1 COL15A1 COL18A1 COL1A1 COL1A2 COL2A1 COL3A1 COL4A2 COL5A1 COL6A1 COL6A2 COL6A3 COLEC10 COLEC11 COLGALT1 COMP COPA COPB2 COPS3 COPS4 CORO1A CORO1C COTL1 CP CPA1 CPA3 CPA4 CPB1 CPB2 CPD CPM CPN1 CPN2 CPNE1 CPNE3 CPOX CPPED1 CPQ CPS1 CPVL CR1 CR2 CRELD1 CRHBP CRISP3 CRP CRTAC1 CRYZ CSE1L CSF1 CSF1R CSK CSPG4 CST3 CST6 CSTA CSTB CTBS CTLA4 CTNNA2 CTPS1 CTRC CTSB CTSC CTSD CTSF CTSG CTSH CTSS CTSZ CTTN CUTA CYCS CYP4X1 CYRIB DAG1 DBH DBI DCBLD1 DCBLD2 DCD DCDC1 DCPS DCTN2 DCTN4 DCXR DDB1 DDR1 DDT DDX39A DEFA1B DEFA4 DEFA5 DES DHRS3 DIAPH1 DKK3 DLD DLST DMTN DNAJC10 DNASE1L1 DNM1L DNPEP DPEP2 DPP3 DPP4 DPYD DPYSL2 DSC1 DSC2 DSC3 DSG1 DSG2 DSP DSTN DYNC1H1 ECI1 ECM1 ECM2 ECPAS EDNRB EEF1A1 EEF1D EEF1G EEF2 EFCAB14 EFEMP1 EFEMP2 EFNA1 EGFR EHD1 EHD3 EIF3B EIF3CL EIF3I EIF3L EIF5A ELANE ELOB ELOC EMILIN1 ENG ENO1 ENPEP ENPP2 ENSA EPHA1 EPHB4 EPHX2 EPPK1 EPRS1 EPS15L1 ERAP1 ERAP2 ERP29 ERP44 ESD EXT1 EXT2 EXTL2 EZR F10 F11 F11R F12 F13A1 F13B F2 F5 F7 F8 F9 FABP1 FABP3 FABP4 FABP5 FABP6 FAH FAM161B FAM20A FAM20C FAM234A FAM3C FAP FARSB FASN FAT1 FAT4 FBLN1 FBLN2 FBLN5 FBN1 FBP1 FBXO3 FCAMR FCGBP FCGR3A FCGRT FCN2 FCN3 FCRL5 FEN1 FERMT3 FETUB FGA FGB FGFBP2 FGFR1 FGFR4 FGG FGL1 FGL2 FH FITM1 FKBP1A FKBP2 FKBP3 FKBP4 FLG FLG2 FLNA FLNC FLOT1 FLT4 FN1 FOLR2 FRMPD1 FSCN1 FSTL1 FSTL3 FTH1 FTL FUCA1 FUCA2 FURIN G6PD GAA GALE GALM GALNT2 GALNT5 GALNT7 GANAB GAPDH GARS1 GBA1 GBE1 GC GCLC GDA GDF2 GDI1 GDI2 GGCT GGH GGT1 GGT7 GIP GKN1 GLIPR2 GLO1 GLOD4 GLRX GLRX3 GLUD1 GM2A GMFG GNAI2 GNPDA1 GNPTG GNS GOLGA4 GOLM1 GOT1 GOT2 GP1BA GP1BB GP2 GP5 GP6 GP9 GPD1 GPI GPLD1 GPNMB GPT GPX1 GPX3 GRB2 GSDMA GSN GSR GSS GSTM3 GSTO1 GSTP1 GUCA2A GUSB H1-4 H2BC12 H3C12 H4C16 H6PD HABP2 HAGH HARS1 HAVCR2 HBA2 HBB HBD HBG1 HDGF HDGFL1 HDHD2 HEBP1 HEG1 HES2 HEXA HEXB HGFAC HINT1 HK3 HLA-A HLA-B HLA-C HMBS HMCN1 HNRNPA1 HNRNPF HNRNPK HP HPCAL1 HPD HPR HPRT1 HPSE HPX HRG HRNR HSP90AA1 HSP90AB1 HSP90B1 HSPA13 HSPA1A HSPA2 HSPA4 HSPA5 HSPA8 HSPB1 HSPD1 HSPE1 HSPG2 HTATIP2 HTRA1 HYDIN HYOU1 ICAM1 ICAM2 ICAM3 ICOSLG IDE IDH1 IDH2 IFNAR1 IFNAR2 IGDCC4 IGF1 IGF2 IGF2R IGFALS IGFBP1 IGFBP2 IGFBP3 IGFBP4 IGFBP5 IGFBP6 IGFBP7 IGLL5 IL18BP IL1R2 IL1RAP IL33R IL6R IL6ST ILF3 ILK INHBC INHBE IPO5 ISLR ISOC1 ITGA1 ITGA2 ITGA2B ITGA5 ITGA6 ITGAM ITGAV ITGB1 ITGB2 ITGB3 ITIH1 ITIH2 ITIH3 ITIH4 ITIH5 ITLN1 ITM2B JAG1 JAKMIP1 JAML JCHAIN JUP KARS1 KAT6B KCTD12 KHSRP KIAA0319L KIT KITLG KLK10 KLK7 KLKB1 KLRB1 KNG1 KPLCE KPNB1 KPRP KRT1 KRT10 KRT13 KRT14 KRT16 KRT17 KRT18 KRT2 KRT23 KRT3 KRT33A KRT5 KRT6A KRT6B KRT77 KRT78 KRT8 KRT80 KRT9 L1CAM LAMA1 LAMA2 LAMA3 LAMA4 LAMB1 LAMB2 LAMC1 LAMP1 LAMP2 LASP1 LBP LCAT LCN1 LCN2 LCP1 LDHA LDHB LDLR LECT2 LEPR LGALS1 LGALS3 LGALS3BP LGALS7B LGALSL LILRA2 LILRA3 LILRA6 LILRB5 LIMS1 LIPA LMAN1 LMAN2 LMLN LMNA LNPEP LORICRIN LPA LRG1 LRP1 LRP11 LRP1B LRRC25 LRRN1 LRTM3 LSAMP LSM3 LSP1 LSR LTA4H LTBP1 LTBP2 LTBP4 LTF LUM LXN LY6D LYPD3 LYVE1 LYZ LZIC MAN1A1 MAN1C1 MAN2A1 MAN2A2 MAN2B1 MAN2C1 MANBA MANSC1 MAPRE2 MARCO MASP1 MASP2 MAT2A MB MBL2 MCAM MCM2 MCTS1 MDH1 MDH2 ME1 MEGF10 MEGF8 MEGF9 MEPE MERTK MESD MET METTL25 MFGE8 MGAT1 MGAT2 MGAT5 MIA3 MIF MINPP1 MMP14 MMP19 MMP2 MMP9 MMRN1 MMRN2 MOGS MPO MPST MRC1 MRC2 MSLN MSN MST1 MT-CO2 MTAP MTHFD1 MTPN MTTP MUC5B MUC6 MVB12B MYH1 MYH9 MYL1 MYL12B MYL3 MYL6 MYL6B MYO15A MYO16 MYOC MYOM3 MYRF NAGLU NAP1L4 NAPRT NCAM1 NCAM2 NCSTN NDST1 NECTIN1 NECTIN2 NEGR1 NELL2 NENF NEO1 NEU1 NFASC NHERF1 NHLRC3 NID1 NIF3L1 NME1 NME3 NOMO3 NOTCH1 NOTCH2 NOTCH3 NPC2 NPEPPS NPTX1 NPTX2 NRCAM NRGN NRP1 NRP2 NRXN3 NSFL1C NUBP1 NUCB1 NUDC NUDT5 NUMA1 OAF OGN OIT3 OLA1 OLFM1 OLFM2 OLFML3 OMD ORM1 ORM2 OSCAR OSMR OTC OXCT1 OXSR1 P4HB PA2G4 PABPC1 PAFAH1B3 PAICS PAIP1 PAM PAMR1 PAPLN PAPOLA PARK7 PAX4 PCBP1 PCDH1 PCDH12 PCDH17 PCDH18 PCMT1 PCOLCE PCSK6 PCSK9 PCYOX1 PDCD1LG2 PDCD6 PDCD6IP PDGFRB PDIA3 PDIA4 PDIA5 PDIA6 PDLIM1 PDLIM5 PDLIM7 PEBP1 PEBP4 PECAM1 PEPD PF4 PFDN6 PFN1 PGA4 PGAM1 PGAM2 PGC PGD PGK1 PGLS PGLYRP1 PGLYRP2 PGM1 PGM2 PHGDH PHYKPL PI16 PI3 PIGR PIK3IP1 PIPOX PKHD1L1 PKLR PKM PKP1 PLA1A PLA2G15 PLA2G7 PLCB3 PLCH1 PLD3 PLD4 PLEC PLEK PLG PLIN3 PLOD1 PLS3 PLTP PLXDC2 PLXNA1 PLXNB1 PLXNB2 PLXND1 PM20D1 PNP PNPLA8 PODXL POMGNT1 PON1 PON3 POSTN POTEF PPBP PPIA PPIB PPIC PPM1F PPP1CA PPP1CC PPP1R12B PPP1R7 PPP2CB PPP3CB PRB4 PRCP PRDX1 PRDX2 PRDX3 PRDX5 PRDX6 PRELP PREP PRF1 PRG2 PRG4 PRKAR1A PRKCSH PRNP PROC PROCR PROS1 PROZ PRPS2 PRR4 PRSS2 PRTN3 PSAP PSAPL1 PSAT1 PSMA1 PSMA2 PSMA3 PSMA4 PSMA5 PSMA6 PSMA7 PSMB1 PSMB10 PSMB3 PSMB4 PSMB5 PSMB6 PSMB7 PSMB8 PSMB9 PSMC1 PSMD2 PSMD3 PSMD5 PSME1 PSME2 PTGDS PTGFRN PTK7 PTPA PTPRB PTPRC PTPRD PTPRF PTPRG PTPRJ PTPRK PTPRM PTPRS PTPRZ1 PTX3 PURA PVR PXDN PYCARD PYGB PYGL PYGM PZP QDPR QPCT QSOX1 QSOX2 RAB11A RAB14 RAB15 RAB1B RAB7A RAC1 RAD23A RAD23B RAN RAP1B RARRES2 RBBP4 RBP4 RDX RECK REG1A RELN RETN RHOC RNASE1 RNASE2 RNASE4 RNASE6 RNASET2 RNH1 RNPEP ROBO1 ROBO4 ROR1 RPLP2 RPS12 RPS15A RPS18 RPS20 RPS3 RPS4X RPSA RRAS RSU1 RTN4R RTN4RL2 S100A10 S100A11 S100A12 S100A16 S100A4 S100A6 S100A7 S100A8 S100A9 S100P SAA1 SAA2 SAA4 SACK1E SAE1 SARS1 SBSN SCARA5 SCG3 SCRN2 SDF4 SDK1 SECTM1 SELE SELENBP1 SELENOP SELL SELP SEMA3F SEMA4B SEMA4D SEMA7A SEPTIN11 SEPTIN7 SERPINA1 SERPINA10 SERPINA11 SERPINA12 SERPINA3 SERPINA4 SERPINA5 SERPINA6 SERPINA7 SERPINB1 SERPINB12 SERPINB13 SERPINB3 SERPINB6 SERPINC1 SERPIND1 SERPINE1 SERPINF1 SERPINF2 SERPING1 SEZ6L SEZ6L2 SFN SFTPA2 SFTPB SFTPD SH3BGRL SH3BGRL3 SHBG SHISA5 SHMT2 SIGLEC5 SIL1 SIRPA SIRPB1 SKAP2 SKP1 SLC2A1 SLC2A3 SLC38A10 SLC39A10 SLC3A2 SLC4A1 SLC60A1 SLPI SLURP2 SMPD1 SMPDL3A SNCA SND1 SNED1 SNX12 SOD1 SOD2 SOD3 SORD SPARC SPARCL1 SPG11 SPICE1 SPINK1 SPINK5 SPINT1 SPON1 SPON2 SPP1 SPP2 SPRR2A SPTA1 SPTAN1 SPTB SPTBN1 SRGN SRI SRM SSC5D ST13 ST3GAL6 ST6GAL1 ST6GALNAC1 STAB1 STAB2 STC2 STIP1 SULT1A1 SUMO3 SVEP1 SYNCRIP TAGLN TAGLN2 TALDO1 TARS1 TBCA TCN2 TCP1 TF TFPI TFRC TG TGFB1 TGFBI TGFBR2 TGM2 TGM3 TGOLN2 THBD THBS1 THBS2 THBS4 THOP1 TIE1 TIMD4 TIMP1 TIMP2 TKFC TKT TLN1 TLR7 TMEM132C TMPO TMSB10 TMSB4X TNC TNFAIP6 TNFRSF21 TNN TNXB TPD52L2 TPI1 TPM2 TPM3 TPM4 TPR TPSB2 TRAP1 TRAPPC3 TRHDE TRIM36 TSKU TTC38 TTN TTR TUBA1B TUBA4A TUBB TUBB1 TUBB4B TUBB6 TXN TXNDC12 TXNDC17 TXNDC5 TXNL1 TXNRD1 TYMP UBA1 UBB UBE2L3 UBE2L6 UBE2N UBE2V1 UFC1 UFM1 UGGT1 UGGT2 UGP2 UMOD UQCRC1 UROC1 USP12 USP14 USP15 USP5 VASN VCAM1 VCAN VCL VCP VIM VIT VNN1 VPS26A VSIG4 VTN VWCE VWDE VWF WARS1 WASHC2A WDR1 WFDC12 WFIKKN2 XPNPEP1 YARS1 YIPF3 YOD1 YTHDC2 YWHAB YWHAE YWHAG YWHAH YWHAQ YWHAZ ZG16 ZNF318 ZNF558 ZNF598 ZYX

Column: mmc9.xlsx-Discovery-Unnamed_2
Genes (1630): A1BG A2M A2ML1 AARS1 ABAT ABHD14B ABI3BP ACAA1 ACAA2 ACADM ACADS ACAN ACAT1 ACAT2 ACE ACIN1 ACLY ACO1 ACO2 ACOX1 ACOX2 ACP1 ACSL1 ACSM2A ACSS2 ACTB ACTN1 ACTN4 ACTR2 ACTR3 ACY1 ACYP1 ADA2 ADAM15 ADAM9 ADAMDEC1 ADAMTS13 ADAMTS4 ADAMTSL2 ADAMTSL4 ADGRA3 ADGRF5 ADGRG6 ADGRL4 ADH1B ADH1C ADH4 ADH5 ADH6 ADI1 ADIPOQ ADK ADM AEBP1 AFM AFP AGA AGL AGMAT AGR3 AGRN AGT AGXT AHCY AHNAK AHSG AHSP AIFM1 AK1 AK2 AKAP12 AKR1A1 AKR1B1 AKR1B10 ALAD ALB ALCAM ALDH16A1 ALDH1A1 ALDH1L1 ALDH2 ALDH6A1 ALDH7A1 ALDH9A1 ALDOA ALDOB ALDOC ALOX12 ALOX12B ALPL AMACR AMBP AMDHD1 AMDHD2 AMPD2 AMY2A ANG ANGPTL3 ANGPTL4 ANGPTL6 ANK1 ANKRD2 ANPEP ANTXR1 ANTXR2 ANXA1 ANXA11 ANXA2 ANXA3 ANXA4 ANXA5 ANXA6 ANXA7 AOC3 AOX1 APCS APEH API5 APIP APLP1 APMAP APOA1 APOA2 APOA4 APOA5 APOB APOBEC2 APOBR APOC1 APOC2 APOC3 APOC4 APOD APOE APOF APOH APOL1 APOM APP APRT ARCN1 ARG1 ARG2 ARHGAP1 ARHGAP18 ARHGDIA ARHGDIB ARPC1A ARPC1B ARPC2 ARPC3 ARPC4 ARPC5 ARRB1 ART3 ASAH2 ASGR1 ASGR2 ASL ASPDH ASS1 ATF6 ATF6B ATIC ATP2A1 ATP2A2 ATP5F1A ATP5F1B ATP5F1D ATP6AP1 ATP6V1A ATRN AXDND1 AXL AZGP1 B2M B3GNT2 B3GNT7 B3GNT8 B4GALNT1 B4GALT1 B4GAT1 BAAT BAG3 BASP1 BCAM BCAT2 BCHE BHMT BHMT2 BIN1 BIN2 BKGD BLMH BLVRA BLVRB BMP1 BPGM BPIFB1 BPNT1 BPNT2 BSG BST1 BTD C1QA C1QB C1QC C1QTNF5 C1R C1RL C1S C1orf56 C2 C3 C4A C4BPA C4BPB C4B_2 C5 C6 C7 C8A C8B C8G C9 CA1 CA2 CA3 CA6 CAB39 CACHD1 CACNA2D1 CACYBP CAD CADM1 CADM4 CALD1 CALM1 CALML3 CALML5 CALR CAMP CAND1 CANT1 CANX CAP1 CAPG CAPN1 CAPN2 CAPNS1 CAPZA1 CAPZA2 CAPZB CARS1 CASP14 CAST CAT CAVIN2 CBLN4 CBR1 CBS CCL14 CCL15 CCL18 CCN2 CCN3 CCS CCT2 CCT3 CCT4 CCT5 CCT6A CCT7 CCT8 CD109 CD14 CD163 CD177 CD209 CD248 CD27 CD276 CD33 CD34 CD36 CD40 CD44 CD46 CD55 CD59 CD5L CD74 CD84 CD93 CDH1 CDH11 CDH13 CDH17 CDH2 CDH23 CDH5 CDH6 CDHR2 CDHR5 CDON CDSN CDV3 CEMIP CES1 CES2 CETP CFB CFD CFH CFHR1 CFHR2 CFHR3 CFHR4 CFHR5 CFI CFL1 CFL2 CFP CHAD CHGA CHGB CHI3L1 CHIT1 CHL1 CHRDL2 CILP CILP2 CKB CKM CKMT1B CKMT2 CLCA1 CLDN5 CLEC11A CLEC14A CLEC3B CLIC1 CLIC4 CLIP1 CLN5 CLPS CLSTN1 CLSTN3 CLTB CLTC CLU CLYBL CMBL CMPK1 CNDP1 CNDP2 CNN2 CNOT12 CNTFR CNTN1 CNTN2 CNTN3 CNTN4 COCH COL12A1 COL14A1 COL15A1 COL18A1 COL1A1 COL1A2 COL3A1 COL4A2 COL5A1 COL6A1 COL6A2 COL6A3 COLEC10 COLEC11 COMP COPA COPB2 COPE COPS3 COPS4 CORO1A CORO1B CORO1C COTL1 CP CPA1 CPA4 CPB1 CPB2 CPD CPE CPM CPN1 CPN2 CPNE1 CPOX CPPED1 CPQ CPS1 CR1 CR2 CRABP1 CRABP2 CRELD1 CRHBP CRISP3 CRKL CRP CRTAC1 CRYAB CRYL1 CRYZ CS CSE1L CSF1 CSF1R CSK CSPG4 CSRP1 CST3 CST6 CSTA CSTB CTBS CTHRC1 CTNNA2 CTRC CTSB CTSC CTSD CTSF CTSG CTSH CTSS CTSZ CTTN CUL4A CXCL10 CYB5A CYB5B CYB5R3 CYCS CYRIB CZIB DAG1 DBH DBI DBN1 DBNL DCBLD1 DCBLD2 DCD DCPS DCTN2 DCXR DDAH1 DDB1 DDC DDR1 DDX39A DECR1 DEFA1B DERA DES DIAPH1 DLD DLST DMBT1 DMD DMGDH DMTN DNAJB11 DNAJC9 DNER DNM1L DNPEP DPEP2 DPP3 DPP4 DPP7 DPYD DPYS DPYSL2 DPYSL3 DPYSL5 DSC1 DSC2 DSC3 DSG1 DSG2 DSP DST DSTN DTD1 DUSP3 DYNC1H1 DYNC1LI1 ECH1 ECHDC1 ECHDC2 ECHDC3 ECHS1 ECI1 ECM1 ECM2 EEA1 EEF1A1 EEF1B2 EEF1D EEF1G EEF2 EFEMP1 EFEMP2 EGFR EHD1 EHD3 EIF3B EIF3CL EIF3G EIF3M EIF4B ELANE ELOB ELOC EMILIN1 ENG ENO1 ENO2 ENO3 ENOPH1 ENPEP ENPP2 EPB41 EPB42 EPHA1 EPHB4 EPHX1 EPHX2 EPPK1 EPRS1 EPS15L1 ERAP1 ERAP2 ERP29 ERP44 ESD ETFB ETFDH EVPL EXT1 EXT2 EXTL2 EZR F10 F11 F11R F12 F13A1 F13B F2 F5 F7 F8 F9 FABP1 FABP3 FABP4 FABP5 FAH FAHD2A FAM20A FAM20C FAM3C FAP FARSB FASN FAT1 FAT4 FBLN1 FBLN2 FBLN5 FBN1 FBP1 FCAMR FCGBP FCGR3A FCN2 FCN3 FCRL5 FDPS FEN1 FERMT3 FETUB FGA FGB FGFBP2 FGFR1 FGFR4 FGG FGGY FGL1 FGL2 FH FKBP1A FKBP3 FKBP4 FLG FLG2 FLNA FLNB FLNC FLT4 FN1 FNTA FOLR2 FSCN1 FST FSTL1 FSTL3 FTCD FTH1 FTL FUBP1 FUCA1 FUCA2 FURIN FYB1 G6PD GAA GALE GALK2 GALM GALNT10 GALNT2 GALNT5 GALNT7 GALT GANAB GAPDH GARS1 GAS6 GATM GBA1 GBE1 GC GCLC GDA GDI1 GDI2 GGCT GGH GGT5 GGT7 GIP GKN1 GLDN GLIPR2 GLO1 GLOD4 GLRX GLRX3 GLUD1 GLUL GM2A GMFG GMPR GNAI2 GNPDA1 GNPDA2 GNPTG GNS GOLGA4 GOLM1 GOT1 GOT2 GP1BA GP1BB GP2 GP5 GP6 GP9 GPC1 GPD1 GPI GPLD1 GPNMB GPRC5C GPT GPX1 GPX2 GPX3 GPX4 GRB2 GRHPR GRN GRPEL1 GSDMA GSN GSR GSS GSTM1 GSTM3 GSTO1 GSTP1 GUCA2A GUSB H1-5 H4C16 H6PD HAAO HABP2 HADH HAGH HAL HAO1 HARS1 HAVCR2 HBA2 HBB HBD HCFC1 HDGF HDHD2 HEBP1 HEBP2 HEG1 HEXA HEXB HGD HGFAC HINT1 HK1 HK3 HLA-A HLA-C HMBS HMCN1 HMCN2 HMGCS1 HMGCS2 HNRNPA2B1 HNRNPK HOGA1 HP HPCAL1 HPD HPR HPRT1 HPSE HPX HRG HRNR HSD17B4 HSP90AA1 HSP90AB1 HSP90B1 HSPA1A HSPA2 HSPA4 HSPA5 HSPA8 HSPB1 HSPD1 HSPE1 HSPG2 HSPH1 HTRA1 HYOU1 ICAM1 ICAM2 ICAM3 ICOSLG IDE IDH1 IDH2 IDS IFI35 IFNAR1 IFNAR2 IGDCC4 IGF2 IGF2R IGFALS IGFBP1 IGFBP2 IGFBP3 IGFBP4 IGFBP5 IGFBP6 IGFBP7 IL18 IL18BP IL1R2 IL1RAP IL1RN IL33R IL6 IL6R IL6ST ILF2 ILF3 ILK INHBA INHBB INHBC INHBE IQGAP1 IQGAP2 IRGQ ISLR ISOC1 ITGA1 ITGA11 ITGA2 ITGA2B ITGA5 ITGA6 ITGAM ITGAV ITGB1 ITGB2 ITGB3 ITIH1 ITIH2 ITIH3 ITIH4 ITIH5 ITLN1 IVL JAML JCHAIN JUP KARS1 KAT6B KCTD12 KHK KHSRP KIAA0319L KIT KLK10 KLK7 KLKB1 KNG1 KPLCE KPNB1 KPRP KRT1 KRT10 KRT13 KRT14 KRT15 KRT16 KRT17 KRT18 KRT2 KRT23 KRT31 KRT33A KRT33B KRT34 KRT36 KRT39 KRT4 KRT5 KRT6A KRT6B KRT77 KRT78 KRT79 KRT8 KRT80 KRT84 KRT85 KRT86 KRT9 KRTAP2-3 KTN1 L1CAM LACRT LAMA2 LAMA3 LAMA5 LAMB1 LAMB2 LAMC1 LAMC3 LAMP1 LAMP2 LAP3 LASP1 LBP LCAT LCN1 LCN2 LCP1 LCP2 LDHA LDHB LDLR LEPR LGALS1 LGALS3 LGALS3BP LGALS7B LGALSL LHPP LILRA2 LILRA3 LILRB2 LILRB4 LILRB5 LIMS1 LMAN1 LMAN2 LMNA LMNB1 LORICRIN LPA LPL LRG1 LRP1 LRP11 LRRC15 LRRN1 LRRN4 LSAMP LSM7 LSR LTA4H LTBP1 LTBP2 LTBP3 LTBP4 LTF LUM LY6D LYPD3 LYVE1 LYZ MAN1A1 MAN1C1 MAN2A1 MAN2A2 MAN2B1 MANBA MANF MAP4 MAPK14 MAPRE2 MAPT MARCKS MARCKSL1 MARCO MASP1 MASP2 MAT1A MAT2B MB MBL2 MCAM MCM7 MDH1 MDH2 MDK ME1 MEGF10 MEGF8 MEGF9 MEP1A MERTK MESD MET MGAM MGAT1 MGAT2 MGAT5 MIA3 MINPP1 MIX23 MME MMP19 MMP2 MMP8 MMP9 MMRN1 MMRN2 MMUT MOGS MPIG6B MPO MPP1 MPST MRC1 MRC2 MSLN MSN MSRA MST1 MTAP MTHFD1 MTPN MTTP MUC1 MUC5AC MUC5B MYBPC1 MYBPC2 MYH1 MYH2 MYH7 MYH9 MYL1 MYL11 MYL2 MYL3 MYL4 MYL6 MYL6B MYLK MYOC MYOM1 MYOM2 MYOM3 NAA25 NACA NADK NAGLU NAGPA NAMPT NAP1L4 NAPA NAPRT NASP NAXE NCAM1 NCAM2 NCKIPSD NCSTN NDRG2 NDST1 NEB NECTIN1 NECTIN2 NEGR1 NELL1 NELL2 NEO1 NES NEU1 NEXN NFASC NGFR NHERF1 NICOL1 NID1 NID2 NIF3L1 NIT2 NLN NME1 NME3 NNMT NNT NOMO3 NOTCH1 NOTCH2 NOTCH3 NOTCH4 NPC2 NPEPL1 NPEPPS NPL NPTX1 NPTX2 NPTXR NQO2 NRCAM NRP1 NRP2 NRXN3 NSFL1C NT5DC1 NT5E NUCB1 NUCLEOLIN NUDC NUDT5 NUMA1 OAF OAT OGDH OGN OIT3 OLA1 OLFM1 OLFM2 OLFM4 OLFML3 OMD ORM1 ORM2 OSCAR OSMR OTC OTUD6B OXCT1 OXSR1 P4HB PA2G4 PAFAH1B3 PAH PAICS PAIP1 PAM PAMR1 PAPLN PARK7 PARVB PBLD PCBD1 PCBD2 PCBP1 PCCA PCCB PCDH1 PCDH12 PCDH18 PCDHGC3 PCK1 PCK2 PCMT1 PCOLCE PCSK1N PCSK9 PCYOX1 PCYT2 PDAP1 PDCD1 PDCD1LG2 PDCD5 PDCD6 PDCD6IP PDGFRB PDIA3 PDIA4 PDIA5 PDIA6 PDLIM1 PDLIM3 PDLIM5 PDLIM7 PDXK PDXP PEBP1 PEBP4 PECAM1 PEPD PFDN6 PFKL PFKM PFN1 PGA4 PGAM1 PGAM2 PGD PGK1 PGLS PGLYRP1 PGLYRP2 PGM1 PGM2 PGM3 PHB1 PHGDH PHYKPL PI16 PI3 PIGR PIK3IP1 PIP4K2A PIPOX PKHD1L1 PKLR PKM PKP1 PKP3 PLA1A PLA2G15 PLA2G2A PLA2G7 PLCB2 PLCB3 PLCB4 PLD3 PLD4 PLEC PLEK PLG PLIN3 PLS1 PLS3 PLTP PLXDC2 PLXNA1 PLXNB1 PLXNB2 PLXND1 PM20D1 PMVK PNLIP PNP PNPO PODXL POF1B POMGNT1 PON1 PON3 POSTN PPA2 PPBP PPIA PPIB PPIC PPL PPM1A PPP1CA PPP1R7 PPP2R1A PPP3CB PRAP1 PRB2 PRCP PRDX1 PRDX2 PRDX3 PRDX4 PRDX5 PRDX6 PRELP PREP PRF1 PRG2 PRG4 PRH2 PRKAR1A PRKCSH PRMT1 PRNP PROC PROCR PROS1 PROZ PRR4 PRSS2 PRXL2A PSAP PSAPL1 PSAT1 PSMA1 PSMA2 PSMA3 PSMA4 PSMA5 PSMA6 PSMA7 PSMB1 PSMB10 PSMB2 PSMB3 PSMB4 PSMB5 PSMB6 PSMB7 PSMB8 PSMB9 PSMC1 PSMC6 PSMD2 PSME1 PSME2 PSPH PTGDS PTGR1 PTK7 PTPA PTPN11 PTPN6 PTPRB PTPRC PTPRD PTPRF PTPRG PTPRJ PTPRK PTPRM PTPRS PTPRZ1 PTX3 PUF60 PURA PVR PXDN PYGB PYGL PYGM PZP QDPR QPCT QPRT QSOX1 QSOX2 RAB11A RAB14 RAB1B RAB27B RAB7A RACK1 RAD23A RAD23B RALB RALY RAN RARRES2 RASA3 RBBP4 RBP4 RCC2 RDX RECK REEP6 REG1A RELN RETN RGN RHEB RHOC RNASE1 RNASE2 RNASE4 RNASET2 RNH1 RNPEP ROBO1 ROBO4 ROR1 RPIA RPL11 RPL7 RPLP0 RPLP2 RPN1 RPS12 RPS15A RPS16 RPS18 RPS20 RPS3 RPS3A RPSA RRAS RRBP1 RSU1 RTN3 RTN4 RTN4R RTN4RL2 RUVBL1 RUVBL2 S100A11 S100A12 S100A14 S100A16 S100A4 S100A6 S100A7 S100A8 S100A9 S100P SAA1 SAA2 SAA4 SAE1 SAFB2 SARS1 SBSN SCARA5 SCG3 SCGB2A1 SCGB3A2 SCLY SCP2 SCRN2 SDF2L1 SDK1 SDK2 SEC14L4 SELE SELENBP1 SELENOP SELL SELP SEMA3F SEMA4B SEMA4D SEMA6D SEMA7A SEMG1 SERPINA1 SERPINA10 SERPINA11 SERPINA12 SERPINA3 SERPINA4 SERPINA5 SERPINA6 SERPINA7 SERPINB1 SERPINB12 SERPINB13 SERPINB2 SERPINB3 SERPINB5 SERPINB6 SERPINB9 SERPINC1 SERPIND1 SERPINE1 SERPINF1 SERPINF2 SERPING1 SEZ6L SEZ6L2 SFN SFTPA2 SFTPB SFTPD SH3BGRL SH3BGRL3 SHBG SHMT1 SHMT2 SHPK SHTN1 SIGLEC5 SIRPA SIRPB1 SKAP2 SLC2A1 SLC38A10 SLC39A10 SLC3A2 SLC4A1 SLPI SLURP2 SMPD1 SMPDL3A SMS SNCA SND1 SNED1 SNX12 SOD1 SOD2 SOD3 SORD SORT1 SPARC SPARCL1 SPINK1 SPINK5 SPINT1 SPON1 SPON2 SPP1 SPP2 SPRR3 SPTA1 SPTAN1 SPTB SPTBN1 SRC SRI SRM SSC5D ST14 ST3GAL6 ST6GALNAC1 STAB1 STAB2 STC1 STIP1 STMN1 STOM STRAP STX12 SUCLG2 SULT2A1 SUOX SUSD2 SVEP1 SYNCRIP SYNPO SYNPO2L SYTL4 TAGLN TAGLN2 TALDO1 TARS1 TBCA TCAP TCN2 TCP1 TF TFPI TFRC TG TGFB1 TGFBI TGFBR3 TGM1 TGM3 TGOLN2 THBS1 THBS2 THBS4 THOP1 THUMPD1 TIE1 TIMP1 TIMP2 TKFC TKT TLN1 TMEM132C TMEM132E TMSB10 TNC TNFRSF21 TNN TNNC1 TNNC2 TNNI1 TNNT1 TNNT3 TNXB TP53I3 TPD52L2 TPI1 TPM1 TPM2 TPM3 TPM4 TPP2 TPR TPSB2 TREML1 TRHDE TSKU TSN TSNAX TST TTC36 TTC38 TTN TTR TUBA4A TUBB TUBB1 TXN TXNDC5 TXNL1 TXNRD1 TXNRD2 TYMP UBA1 UBB UBE2K UBE2V1 UFM1 UGGT1 UGP2 UMOD UPB1 UQCRC1 UROC1 UROD USP14 USP15 VAPA VASN VASP VAT1 VCAM1 VCAN VCL VCP VDAC2 VIM VIT VNN1 VPS26A VPS26B VSIG4 VTN VWF WARS1 WDR1 WDR44 WFIKKN2 WIPF1 XDH XIRP1 XPNPEP1 XPNPEP2 XPO7 XRCC6 YARS1 YWHAB YWHAE YWHAG YWHAH YWHAQ YWHAZ ZFR ZG16 ZYX

Column: mmc9.xlsx-Validation-Unnamed_2
Genes (1307): A1BG A2M AARS1 ABAT ABHD14B ABI3BP ABRACL ACAA1 ACAA2 ACAN ACAT1 ACE ACLY ACO1 ACP1 ACTB ACTBL2 ACTN1 ACTN4 ACTR2 ACTR3 ACY1 ACYP2 ADA2 ADAM10 ADAM15 ADAM17 ADAMDEC1 ADAMTS13 ADAMTSL2 ADAMTSL4 ADGRE5 ADGRF5 ADGRG6 ADGRL4 ADH4 ADH5 ADIPOQ AEBP1 AFM AGA AGRN AGT AGXT AHCY AHNAK AHSG AHSP AK1 AK2 AKAP12 AKR1A1 AKR1B1 AKR7A2 ALAD ALB ALCAM ALDH16A1 ALDH1A1 ALDH6A1 ALDH9A1 ALDOA ALDOB ALDOC ALOX12 ALPL AMBP AMDHD1 ANG ANGPTL3 ANGPTL6 ANGPTL8 ANK1 ANKRD2 ANPEP ANTXR1 ANTXR2 ANXA1 ANXA11 ANXA2 ANXA3 ANXA4 ANXA5 ANXA6 ANXA7 AOC3 AOX1 AP1B1 AP1G1 APCS APEH APLP1 APMAP APOA1 APOA2 APOA4 APOA5 APOB APOBR APOC1 APOC2 APOC3 APOC4 APOD APOE APOF APOH APOL1 APOM APP APPL2 ARCN1 ARG1 ARHGAP1 ARHGAP18 ARHGAP4 ARHGAP45 ARHGDIA ARHGDIB ARPC1B ARPC2 ARPC3 ARPC4 ARPC5 ARRB1 ARSA ART3 ART4 ASGR2 ASL ASS1 ATF6 ATF6B ATIC ATOX1 ATP2A3 ATP5F1A ATP5F1B ATP6AP1 ATP6V1A ATP6V1C1 ATRN AZGP1 B2M B3GNT2 B3GNT7 B3GNT8 B4GALT1 B4GAT1 BAAT BAG3 BASP1 BCAM BCHE BHMT BHMT2 BID BIN1 BIN2 BLMH BLVRA BLVRB BMP1 BPGM BPIFA2 BPIFB1 BPIFB2 BPNT2 BST1 BTD BTK C1QA C1QB C1QC C1R C1RL C1S C1orf56 C2 C3 C4A C4BPA C4BPB C4B_2 C5 C6 C7 C8A C8B C8G C9 CA1 CA2 CA3 CA6 CAB39 CACHD1 CACNA2D1 CADM1 CALD1 CALM1 CALR CALU CAMK1 CAMP CAND1 CANX CAP1 CAPG CAPN1 CAPN2 CAPNS1 CAPZA1 CAPZA2 CAPZB CASP14 CAT CAVIN2 CBR1 CBS CCDC80 CCL14 CCL15 CCL18 CCL5 CCN2 CCS CCT2 CCT3 CCT4 CCT5 CCT8 CD109 CD14 CD163 CD226 CD248 CD36 CD44 CD46 CD55 CD59 CD5L CD84 CD93 CDC37 CDH1 CDH11 CDH13 CDH17 CDH2 CDH23 CDH5 CDH6 CDHR2 CDHR5 CEMIP CES1 CETP CFB CFD CFH CFHR1 CFHR2 CFHR3 CFHR4 CFHR5 CFI CFL1 CFP CGA CHAD CHGA CHI3L1 CHIT1 CHL1 CHRD CHRDL1 CHRDL2 CILP CILP2 CKAP5 CKB CKM CLC CLCA1 CLEC11A CLEC3B CLIC1 CLIC4 CLN5 CLSTN1 CLTC CLU CMPK1 CNDP1 CNN2 CNPY3 CNTN1 CNTN3 CNTN4 COL12A1 COL15A1 COL18A1 COL1A1 COL1A2 COL3A1 COL4A2 COL5A1 COL5A2 COL6A1 COL6A2 COL6A3 COLEC10 COLEC11 COLEC12 COMP COPA COPB2 COPS4 CORO1A CORO1B CORO1C COTL1 CP CPA1 CPA4 CPB1 CPB2 CPD CPM CPN1 CPN2 CPNE1 CPPED1 CPQ CPS1 CPVL CR1 CR2 CRELD1 CRHBP CRISP3 CRKL CRLF3 CRP CRTAC1 CRYZ CSF1 CSF1R CSK CSPG4 CSRP1 CST3 CST6 CSTA CTBS CTHRC1 CTSB CTSC CTSD CTSF CTSG CTSH CTSL CTSS CTSZ CTTN CYB5A CYCS CYFIP1 CYRIB CYTL1 CZIB DAG1 DARS1 DBH DBI DBNL DCBLD1 DCBLD2 DCD DCN DCTN2 DCXR DDB1 DDR1 DEFA1B DES DIAPH1 DKK3 DMGDH DMTN DNM1L DNPEP DPEP2 DPEP3 DPP3 DPP4 DPYSL2 DSC1 DSC2 DSC3 DSG1 DSG2 DSP DSTN DTD1 ECHDC3 ECI1 ECM1 ECM2 EEF1A1 EEF1D EEF1G EEF2 EFEMP1 EFEMP2 EGFR EHD1 EHD3 EIF3B EIF4A1 EIF4E ELOB ELOC EMILIN1 EML2 ENG ENO1 ENPEP ENPP1 ENPP2 ENSA ENTPD5 EPB42 EPHA1 EPHB4 EPHX1 EPS15L1 ERAP1 ERAP2 ERP29 ERP44 ERVMER34-1 ESD ESYT1 EXT1 EXT2 EXTL2 F10 F11 F11R F12 F13A1 F13B F2 F5 F7 F8 F9 FABP1 FABP3 FABP4 FABP5 FAH FAM20C FAM3C FAP FASN FAT1 FAT4 FBLN1 FBLN2 FBLN5 FBN1 FBP1 FCGBP FCGR3A FCGR3B FCGRT FCN2 FCN3 FCRL5 FDPS FERMT3 FETUB FGA FGB FGFBP2 FGFR1 FGFR4 FGG FGGY FGL1 FGL2 FHL1 FHL3 FHOD1 FKBP1A FLG FLG2 FLNA FLNC FLT4 FN1 FOLR2 FSCN1 FSTL1 FSTL3 FTH1 FTL FUCA1 FUCA2 FYB1 G6PD GABARAPL2 GALK2 GALNT10 GALNT2 GALNT5 GALNT7 GANAB GAPDH GARS1 GBE1 GC GCA GCLC GCLM GDA GDI1 GDI2 GET3 GGH GGT7 GIP GLDC GLDN GLIPR2 GLO1 GLOD4 GLRX GLUD1 GLUL GM2A GMFG GMPR GNMT GNPTG GOLGB1 GOLM1 GOT1 GOT2 GP1BA GP1BB GP2 GP5 GP6 GP9 GPC1 GPD1 GPI GPLD1 GPNMB GPT GPX1 GPX3 GRB2 GRN GSN GSPT1 GSR GSS GSTM2 GSTO1 GSTP1 GTPBP2 GUCY1A1 GUCY1B1 GUSB H1-4 H4C16 H6PD HABP2 HAGH HARS1 HBA2 HBB HBD HBM HBQ1 HBZ HDHD2 HEG1 HEXA HEXB HGFAC HIBADH HINT1 HK1 HK3 HLA-A HLA-C HMBS HMCN1 HMCN2 HNRNPK HP HPCAL1 HPD HPR HPRT1 HPSE HPX HRG HRNR HSP90AA1 HSP90AB1 HSP90B1 HSPA13 HSPA1A HSPA2 HSPA4 HSPA5 HSPA8 HSPB1 HSPD1 HSPE1 HSPG2 HTRA1 HYAL1 HYOU1 ICAM1 ICAM2 ICAM3 ICOSLG IDH1 IDH2 IGDCC4 IGF2 IGF2R IGFALS IGFBP1 IGFBP2 IGFBP3 IGFBP4 IGFBP5 IGFBP6 IGFBP7 IL18BP IL1R2 IL1RAP IL33R IL6R IL6ST ILF3 ILK INF2 INHBC INHBE IPO5 IPO7 IQGAP2 ISLR ISOC1 IST1 ITGA1 ITGA11 ITGA2 ITGA2B ITGA5 ITGA6 ITGA7 ITGA9 ITGAL ITGAM ITGB1 ITGB2 ITGB3 ITIH1 ITIH2 ITIH3 ITIH4 ITIH5 ITLN1 JAG1 JAML JCHAIN JUP KAT6B KCTD12 KDR KIAA0319L KIF2A KIT KLKB1 KNG1 KPLCE KPNB1 KPRP KRT1 KRT10 KRT13 KRT14 KRT16 KRT17 KRT18 KRT2 KRT5 KRT6A KRT77 KRT78 KRT79 KRT8 KRT80 KRT9 KRTAP2-3 L1CAM LAMA2 LAMA3 LAMB1 LAMB2 LAMC1 LAMP1 LAMP2 LAP3 LASP1 LBP LCAT LCN2 LCP1 LCP2 LDHA LDHB LDLR LEP LGALS1 LGALS3 LGALS3BP LGALS7B LGALSL LILRA2 LILRA3 LILRB2 LILRB5 LIMS1 LIPC LMAN1 LMAN2 LMNA LORICRIN LPA LRBA LRG1 LRP1 LRRN4 LSAMP LSR LTA4H LTBP1 LTBP2 LTBP4 LTF LUM LXN LYPLA1 LYVE1 LYZ MADCAM1 MAN1A1 MAN1C1 MAN2A1 MAN2A2 MAN2B1 MAN2B2 MANBA MAPK14 MAPRE1 MAPRE2 MARCO MASP1 MASP2 MB MBL2 MCAM MDH1 ME1 MEGF10 MEGF8 MEGF9 MERTK MESD MET MFAP5 MGAT1 MGAT2 MGAT5 MIA3 MINDY1 MINPP1 MMP2 MMP3 MMP9 MMRN1 MMRN2 MNDA MPIG6B MPO MPP1 MPST MRC1 MRC2 MSLN MSN MST1 MTAP MTHFD1 MTPN MTTP MUC1 MXRA5 MYBPC1 MYDGF MYH2 MYH7 MYH9 MYL1 MYL11 MYL12B MYL2 MYL3 MYL6 MYL6B MYLK MYOC MYOM1 MYOM2 MYOM3 MYRF NACA NAGLU NAGPA NAMPT NAP1L4 NAPA NAPRT NCAM1 NCAM2 NCK2 NDST1 NECTIN1 NECTIN2 NEGR1 NELL2 NENF NEO1 NES NEU1 NEXN NHERF1 NID1 NID2 NIF3L1 NME1 NME3 NOMO3 NOTCH1 NOTCH2 NOTCH3 NPC2 NPEPPS NRCAM NRGN NRP1 NRP2 NT5E NTM NUCB1 NUCB2 OAF OAT OGN OIT3 OLA1 OLFM1 OLFM4 OLFML3 OMD ORM1 ORM2 OSCAR OSMR OTC OTUB1 OTUD6B OXSR1 P4HB PA2G4 PAFAH1B1 PAFAH1B2 PAFAH1B3 PAM PAMR1 PAPLN PARK7 PARVB PCBP1 PCCB PCDH1 PCDH12 PCDH18 PCK2 PCMT1 PCOLCE PCSK9 PCYOX1 PDCD1 PDCD1LG2 PDCD6 PDCD6IP PDE5A PDGFC PDGFRB PDIA3 PDIA4 PDIA5 PDIA6 PDLIM1 PDLIM3 PDLIM5 PDLIM7 PEA15 PEBP1 PEBP4 PECAM1 PEPD PF4 PFKL PFKP PFN1 PGAM1 PGD PGK1 PGLS PGLYRP1 PGLYRP2 PGM1 PGM2 PGRMC1 PI16 PIGR PIN1 PIP PIP4K2A PITPNB PKD1 PKHD1L1 PKLR PKM PKP1 PLA1A PLA2G15 PLA2G4A PLA2G7 PLD3 PLD4 PLEC PLEK PLG PLIN3 PLOD1 PLS3 PLTP PLXDC2 PLXNA1 PLXNB1 PLXNB2 PLXND1 PM20D1 PMEL PMVK PNLIP PNP PODXL POMGNT1 PON1 PON3 POSTN PPBP PPCS PPIA PPIB PPIC PPIL1 PPM1A PPM1F PPP1CA PPP1R7 PRB3 PRCP PRDX1 PRDX2 PRDX5 PRDX6 PREP PRG2 PRG4 PRH2 PRKAR1A PRKCD PRKCSH PRL PRNP PROC PROCR PROS1 PROZ PRSS2 PRTN3 PSAP PSAT1 PSMA1 PSMA2 PSMA3 PSMA4 PSMA5 PSMA6 PSMA7 PSMB1 PSMB10 PSMB2 PSMB3 PSMB4 PSMB5 PSMB6 PSMB7 PSMB8 PSMB9 PSMC6 PSME1 PSTPIP2 PTGDS PTGES3 PTK7 PTPA PTPN6 PTPRB PTPRC PTPRF PTPRG PTPRJ PTPRK PTPRM PTPRS PTPRZ1 PTX3 PURA PVR PXDN PYGB PYGL PYGM PZP QDPR QSOX1 QSOX2 RAB10 RAB14 RAB1A RAB27B RAB6A RAB7A RAD23A RALB RAN RARRES2 RASGRP2 RBP4 RECK REG1A REG3A RELN RENBP RGMA RGS10 RHEB RHOC RNASE1 RNASE4 RNASET2 RNF123 RNH1 RNPEP ROBO1 ROBO4 ROCK2 RSU1 RTN4 RTN4RL2 S100A11 S100A4 S100A6 S100A7 S100A8 S100A9 S100P SAA1 SAA2 SAA4 SARS1 SBDS SBSN SCG3 SCGB3A1 SCGB3A2 SCP2 SDK1 SDK2 SELE SELENBP1 SELENOP SELL SELP SEMA3F SEMA4B SEMA4D SEMA7A SERPINA1 SERPINA10 SERPINA11 SERPINA12 SERPINA3 SERPINA4 SERPINA5 SERPINA6 SERPINA7 SERPINB1 SERPINB12 SERPINB6 SERPINB9 SERPINC1 SERPIND1 SERPINE1 SERPINF1 SERPINF2 SERPING1 SEZ6L2 SFN SFTPB SH3BGRL SH3BGRL2 SH3BGRL3 SHBG SIGLEC5 SIRPA SIRPB1 SKAP2 SLC2A1 SLC2A3 SLC38A10 SLC39A10 SLC3A2 SLC4A1 SLPI SMPD1 SMPDL3A SNCA SND1 SNED1 SNX3 SOD1 SOD2 SOD3 SORD SPARC SPARCL1 SPINK5 SPINT1 SPON1 SPON2 SPP1 SPP2 SPRR3 SPTA1 SPTAN1 SPTB SRC SRI SSC5D ST3GAL1 ST3GAL6 ST6GALNAC1 STAB1 STC2 STIP1 STK24 STOM STRAP STXBP2 SULT1A1 SUMF2 SUSD5 SVEP1 SYK SYTL4 TAGLN TAGLN2 TALDO1 TARS1 TBCA TCN1 TCN2 TCP1 TF TFPI TFRC TGFB1 TGFBI TGFBR3 TGM2 TGM3 TGOLN2 THBS1 THBS2 THBS3 THBS4 THOP1 TIE1 TIMP1 TIMP2 TKFC TKT TLN1 TMEM132C TMOD3 TMSB4X TNC TNN TNNC1 TNNC2 TNNT1 TNXB TPD52L2 TPI1 TPM1 TPM2 TPM4 TRHDE TSKU TTC38 TTN TTR TUBA4A TUBA8 TUBB TUBB1 TWF2 TXN TXNDC5 TXNL1 TXNRD1 TYMP UBA1 UBA7 UBB UBE2K UBE2O UGGT1 UGP2 UMOD UNC13D UROD USP14 USP5 VASN VASP VAT1 VCAM1 VCAN VCL VCP VEGFC VIM VNN1 VSIG4 VTA1 VTN VWF WARS1 WAS WDR1 WDR44 WIPF1 XIRP1 XPNPEP1 XPNPEP2 XPO1 XPO7 YARS1 YWHAB YWHAE YWHAG YWHAH YWHAQ YWHAZ ZYX
